Paper: PMC9448734
Gene lists read by software from the paper's tables and supplementary files (Rummagene). Names were converted to human gene symbols, whatever the organism studied; row order is not kept.

Column: 42003_2022_Article_3854.nxml--Gene
Caption: the corresponding confidence interval (CI) was set for the LRTmax on OAR11 between positions **3**  Genes on OAR11 between positions 37,000,925 bp and 37,521,490 bp as well as the genome-wide significant peaks of cLDLA model 3 and 4IGF2BP1GIPSNF8UBE2ZQTL-PeakATP5G1CALCOCO2TTLL6HOXB13HOXB9HOXB8HOXB7HOXB6HOXB5HOXB3HOXB2HOXB1
Genes (16): ATP5MC1 CALCOCO2 GIP HOXB1 HOXB13 HOXB2 HOXB3 HOXB5 HOXB6 HOXB7 HOXB8 HOXB9 IGF2BP1 SNF8 TTLL6 UBE2Z
